Paper: PMC8809954
Source: Rummagene, which extracts columns of genes from supplementary tables. Genes are given as human symbols even where the study used another organism, and not in the table's order.

Column: KBIE_12_2001914.nxml--Gene_symbol
Caption: significantly downregulated genes after miR-193-3p upregulation. We selected the top 30 most downregulated genes (**Table 2**)  The top 30 significantly downregulated genes from GSE18515 data series using the criteria of P < 0.05 and logFC≤-1.5OLIG3ADAMTSL4FAM111BSTMN1NUDT11CCNE2TRAF3IP3GCH1DTLPRDM8ZNF681LHX2SLC35D2SUV39H2ASF1BPLXNC1SHMT2RAB25ZNF492PDXPKCNMA1KIAA0101MPP2HELLSGPR137CCCNA2CEP41BARD1BRIP1MCM10
Genes (30): ADAMTSL4 ASF1B BARD1 BRIP1 CCNA2 CCNE2 CEP41 DTL FAM111B GCH1 GPR137C HELLS KCNMA1 LHX2 MCM10 MPP2 NUDT11 OLIG3 PCLAF PDXP PLXNC1 PRDM8 RAB25 SHMT2 SLC35D2 STMN1 SUV39H2 TRAF3IP3 ZNF492 ZNF681
